Paper: PMC7889737 (part 2 of 4)
Source: Rummagene, which extracts columns of genes from supplementary tables. Genes are given as human symbols even where the study used another organism, and not in the table's order.

Column: NIHMS1656217-supplement-1656217_Supp_Tab1.xlsx-KIRP-Kideny_Renal_Papillary_Cell_Carcinoma_KIRP_TCGA_tumor_samples
Caption: overexpress genes important for cellular proliferation, mitotic spindle formation, and DNA repair (Fig. 1e, **Supplementary Table 1**)
Genes (53): ABCC11, ADHFE1, ASPH, B4GALNT1, CA8, CALY, CBX2, CGB1, CKAP2, CNGB1, CNPY1, CYP2A13, DLX6, DNAI2, EVC2, FOXD3, IL17D, KRT25, KRT27, LDLRAD1, LLGL2, MYLK2, NKX2-8, NTF4, ONECUT1, OTOR, PABPC1L2B, PADI3, PANX2, PASD1, PDX1, PITX2, PLPP6, PRR15L, RBM46, SCN5A, SCRT2, SERPINA12, SLC6A11, SLCO1A2, SOX3, SPINK8, SRXN1, SSX2, SYN2, TBXT, TRPC4AP, UGT1A10, UGT1A8, VCP, ZFP41, ZIC4, ZNF319

Column: NIHMS1656217-supplement-1656217_Supp_Tab1.xlsx-MESO-Mesothelioma_MESO_TCGA_tumor_samples
Caption: overexpress genes important for cellular proliferation, mitotic spindle formation, and DNA repair (Fig. 1e, **Supplementary Table 1**)
Genes (6): CDKN1A, HDX, MDM2, NPSR1, SLC26A11, WHAMM

Column: NIHMS1656217-supplement-1656217_Supp_Tab1.xlsx-PAAD-Pancreatic_Adenocarcinoma_PAAD_TCGA_tumor_samples
Caption: overexpress genes important for cellular proliferation, mitotic spindle formation, and DNA repair (Fig. 1e, **Supplementary Table 1**)
Genes (1325): A4GNT, AADAC, ABCA6, ABCA8, ABCC6, ABI3, ABI3BP, ACAP1, ACE2, ACKR1, ACOX2, ACP3, ACSM5, ACVRL1, ADA2, ADAM28, ADAM33, ADAMTS1, ADAMTS10, ADAMTS15, ADAMTS17, ADAMTS3, ADAMTS8, ADAMTS9, ADAMTSL1, ADAMTSL4, ADCY4, ADCY5, ADGRB1, ADGRD1, ADH1B, ADH1C, ADH4, ADHFE1, ADI1, ADORA1, ADPRH, ADRA2A, ADRA2B, ADRA2C, ADRB2, AGAP2, AHCYL2, AIF1, AIG1, AIM2, AKAP13, AKNA, ALDH2, ALLC, ALOX5, ALPK1, ALPL, AMOTL2, AMPD1, ANGPT1, ANGPTL1, ANGPTL7, ANK3, ANKAR, ANKDD1A, ANKRD22, ANKRD35, ANXA4, AOC3, APBB1IP, APOBEC3C, APOBEC3D, APOBEC3G, APOBEC3H, APOD, APOL3, APOL4, ARHGAP15, ARHGAP17, ARHGAP22, ARHGAP24, ARHGAP25, ARHGAP30, ARHGAP31, ARHGAP4, ARHGAP9, ARHGDIB, ARHGEF15, ARHGEF2, ARHGEF3, ARHGEF6, ARID5A, ARID5B, ARL14, ARMH1, ARPC2, ARRB1, ARRDC5, ASAP3, ASB2, ASPA, ASPN, ATF7IP2, ATP10B, ATP11C, ATP13A4, ATP1A2, ATP1A4, ATP8B4, AVIL, B2M, BAMBI, BANK1, BCL11B, BCL2, BCL2A1, BCL6, BCL6B, BCL9, BDH2, BDKRB1, BDKRB2, BFSP2, BHMT2, BIN2, BIRC3, BLK, BLNK, BMP3, BMX, BNC2, BOC, BST1, BTG2, BTK, BTLA, BTN2A2, BTN3A1, BTN3A3, C11orf21, C14orf180, C16orf89, C19orf12, C1QTNF2, C1QTNF7, C1R, C1RL, C1S, C1orf115, C1orf162, C1orf54, C20orf202, C21orf91, C3, C4A, C5orf58, C6orf118, C7, CA2, CAB39L, CACNA1I, CALHM1, CAMK2N1, CAMKK2, CAPN11, CAPN3, CAPN6, CARD16, CARD9, CARNS1, CASP1, CASP10, CASQ1, CAT, CBR3, CCDC127, CCDC68, CCDC69, CCDC80, CCDC88B, CCL17, CCL19, CCL2, CCL21, CCL22, CCL28, CCL5, CCN1, CCN2, CCR2, CCR4, CCR5, CCR6, CCR7, CD180, CD19, CD1B, CD1C, CD1D, CD1E, CD2, CD207, CD22, CD247, CD27, CD28, CD37, CD38, CD3D, CD3E, CD3G, CD40, CD40LG, CD48, CD5, CD52, CD53, CD6, CD69, CD7, CD74, CD79A, CD79B, CD84, CD8A, CD8B, CD96, CDC42SE1, CDH19, CDH5, CEACAM21, CEACAM3, CEACAM7, CEBPA, CEBPD, CELSR3, CEP68, CES1, CFAP107, CFD, CFH, CFI, CFLAR, CFP, CFTR, CHI3L1, CHI3L2, CHL1, CHRD, CHRDL1, CHRNA1, CHRNB4, CHST4, CIDEC, CIITA, CILP2, CKMT2, CLDN10, CLDN15, CLEC10A, CLEC14A, CLEC1A, CLEC2D, CLEC3B, CLEC4D, CLEC4F, CLEC7A, CLEC9A, CLIC2, CLIC6, CMKLR1, CMTM4, CNR1, CNR2, CNTFR, CNTN2, CNTNAP1, COL14A1, COL15A1, COL21A1, COL23A1, COLEC11, COLEC12, COPZ2, CORO1A, CORO1C, CORO6, COTL1, COX7A1, CPAMD8, CPM, CPNE5, CPNE6, CPT1A, CPXM2, CR1, CREB3L3, CRELD1, CRISPLD2, CRTAM, CRTAP, CRTC3, CRYZL1, CSF2RB, CSF3, CSF3R, CSK, CSRP1, CSRP2, CSTA, CTLA4, CTSC, CTSH, CTSS, CXCL13, CXCL2, CXCL3, CXCL5, CXCR1, CXCR3, CXCR5, CXCR6, CXorf65, CYB5A, CYBA, CYBRD1, CYP11A1, CYP1B1, CYP21A2, CYP27A1, CYP2B6, CYP2C19, CYP2C9, CYP2E1, CYP4X1, CYRIA, CYRIB, CYS1, CYTH4, CYTIP, DAAM2, DAB2, DAB2IP, DACT3, DAPL1, DBI, DCAF6, DCANP1, DCN, DDHD1, DEF6, DENND1C, DERL3, DGKA, DGKG, DHH, DIO3, DIPK1C, DIPK2B, DISC1, DKKL1, DMBT1, DNAH1, DNASE1L3, DNHD1, DOC2B, DOCK2, DOCK8, DOK2, DOK3, DOK5, DPEP2, DPF3, DPPA4, DPT, DTX1, DUOX2, DUOXA2, DUSP1, DUSP2, DUSP22, DYNLT3, DZIP1L, EAF2, EBF3, EBI3, ECM2, ECRG4, EDN1, EED, EFEMP1, EFEMP2, EFHD1, EGFLAM, ELK4, ELN, EMILIN1, EMP1, ENDOU, ENPP6, ENTREP1, EPHX3, ERCC5, ERICH1, ESAM, EVC, EVC2, EVI2A, EVL, EXT1, F13A1, FABP3, FABP4, FAM107B, FAM124A, FAM124B, FAM171A1, FAM177B, FAM180A, FAM180B, FAM43A, FAM78A, FAS, FASLG, FASTKD5, FBLN1, FBLN2, FBLN5, FBP1, FCER1A, FCER2, FCGR2B, FCGR2C, FCGRT, FCHSD2, FCRL1, FCRL2, FCRL3, FCRL5, FCRLA, FERMT3, FES, FEZ1, FGD2, FGD3, FGD5, FGF18, FGFBP2, FGR, FHL5, FHOD1, FIBIN, FILIP1, FILIP1L, FIMP1, FLI1, FLRT1, FLRT2, FLT3, FMO1, FMO2, FMO3, FMO4, FNBP1, FOXD3, FRAT1, FRMD4A, FUT4, FUT7, FXYD1, FZD7, FZD8, GAB3, GALM, GALNT17, GAPT, GAS6, GAS7, GASK1A, GBP5, GCKR, GEM, GGT1, GGTLC2, GIMAP1, GIMAP2, GIMAP4, GIMAP5, GIMAP7, GIT2, GJA4, GJC1, GJD3, GLB1, GLG1, GLI2, GLIPR1, GLIPR2, GLP1R, GLP2R, GLT8D2, GLTP, GLYATL2, GLYATL3, GMFG, GNA14, GNGT2, GPAT2, GPC3, GPIHBP1, GPR12, GPR132, GPR146, GPR149, GPR17, GPR171, GPR174, GPR18, GPR20, GPR26, GPR4, GPR65, GPR88, GPSM3, GPT, GRAPL, GRM2, GSTM4, GSTM5, GTSF1, GUCY1A1, GUCY1B1, GYPC, GZMH, GZMK, GZMM, HAAO, HACD4, HADH, HAND2, HAPLN4, HBQ1, HCLS1, HCST, HDC, HIC1, HIF3A, HIGD1B, HLA-B, HLA-DMA, HLA-DMB, HLA-DOB, HLA-DPB1, HLA-DQA1, HLA-DRA, HLA-DRB1, HLA-E, HLA-F, HLX, HMOX1, HNMT, HOXC5, HOXD1, HOXD4, HOXD8, HP, HPGDS, HRC, HS3ST2, HSD3B7, HSPA12A, HSPB6, HSPB7, HSPB8, HSPBAP1, HTR2B, HTR3A, HTRA4, HVCN1, HYAL1, ICAM2, ICOS, ICOSLG, IFI16, IFITM2, IFNGR1, IGF1, IGFBP4, IGFBP7, IGSF11, IHO1, IL10RA, IL11RA, IL12RB1, IL16, IL17C, IL17REL, IL18BP, IL18RAP, IL1B, IL1R1, IL1RN, IL21R, IL24, IL27RA, IL2RB, IL2RG, IL34, IL4R, INPP5D, INSC, INTS6L, IPCEF1, IQCH, IQGAP2, IRAG2, IRAK3, IRF2, IRF4, IRF5, IRF8, IRS2, ISCU, ISM1, ITGA7, ITGAL, ITGAM, ITGAX, ITGB7, ITIH5, ITK, ITM2A, ITPRIPL1, ITSN2, JAK3, JAML, JCHAIN, JDP2, JPH4, KALRN, KCNAB2, KCNAB3, KCNIP2, KCNIP3, KCNK2, KCNK5, KCNMB1, KCNT1, KDM1A, KEL, KHDC1, KIAA0408, KIAA1217, KIAA1614, KIF21B, KIF26A, KLF2, KLF8, KLHDC8B, KLHL10, KLHL33, KLHL34, KLHL6, KLK13, KLRB1, KLRG1, KRTAP5-9, KYNU, L3MBTL4, LAIR1, LAMA2, LAMP3, LAPTM4A, LAX1, LBR, LCAT, LCK, LCLAT1, LCN10, LCNL1, LCP2, LDB3, LEFTY1, LGALS12, LGALS2, LGALS7, LGALS7B, LGI4, LHFPL2, LHFPL6, LIFR, LILRA4, LIMD2, LIMK2, LIMS2, LIMS3, LINGO1, LITAF, LMAN1L, LMO2, LMO3, LMOD1, LPAR1, LPAR6, LPXN, LRIG3, LRP11, LRRC3, LRRC70, LRRK1, LRRK2, LRRN4CL, LSP1, LST1, LTA, LTB, LTB4R, LTBP1, LTBP4, LTC4S, LTF, LY86, LY9, LY96, LYL1, LYN, LYNX1, LYPD1, LYPD5, LYPD6B, MAL, MALT1, MANEAL, MAP3K12, MAP3K20, MAP3K3, MAP3K8, MAP4K1, MAPK7, MATK, MAX, MBD2, MBD4, MBNL1, MCL1, MCM9, MCOLN2, MCTP1, MDGA1, MDM2, MEF2C, MEGF6, MEIS1, MEOX1, MFAP4, MFNG, MFSD6L, MGP, MITF, MLKL, MMAA, MMP17, MMP19, MMP2, MMP21, MMP25, MMRN2, MOXD1, MPP3, MPZ, MPZL2, MRAS, MRGPRF, MRO, MS4A1, MS4A14, MS4A6A, MSL3, MSN, MSRB3, MT1A, MT1G, MTUS1, MUCL3, MUSK, MYBPC2, MYBPC3, MYBPH, MYL3, MYLK3, MYO1F, MYO7A, MYO7B, MYOT, MYOZ2, MYOZ3, NAALADL1, NALF1, NCF1, NCF4, NCK2, NCKAP1L, NCR3, NDRG2, NEB, NEXN, NFAM1, NFATC1, NFATC4, NFE2L2, NFIB, NFIX, NFKBID, NFKBIZ, NFYB, NGF, NGFR, NIBAN1, NINJ1, NIT1, NLGN3, NLRC3, NLRC5, NLRP1, NLRP6, NLRP9, NME7, NMT2, NMUR1, NOAZFP, NOD2, NOS3, NOTCH1, NOTCH3, NPR2, NR1H3, NR4A3, NR5A2, NRARP, NRGN, NT5C1B, NTF3, NTN3, NTNG2, NTRK1, NUP62CL, NUPR1, NXF3, OAF, OGFRL1, OGN, OLFM1, OLFM4, OLFML3, OMD, OR51E2, OR52N4, OR5AP2, OSR1, OTOF, P2RX2, P2RY10, P2RY14, P3H2, P4HA2, PADI4, PALM, PALMD, PAPLN, PARD6G, PARP15, PARVG, PATL2, PCDH19, PCSK5, PCSK6, PDCD1, PDCD7, PDE1A, PDE6B, PDE7A, PDLIM1, PDP1, PDZRN4, PEA15, PECAM1, PELI1, PEMT, PFKFB2, PGBD2, PGC, PHF11, PHLDB1, PHYHD1, PI16, PID1, PIGR, PIK3R5, PIP4K2A, PIWIL4, PLA2G2A, PLA2G2D, PLA2G3, PLA2G4A, PLA2G7, PLAC8, PLB1, PLCB2, PLCH2, PLD4, PLEK, PLEKHA4, PLEKHF1, PLEKHG7, PLEKHO1, PLEKHO2, PLIN4, PLLP, PLPP1, PLPP7, PLTP, PLXDC1, PLXNB3, PMS2, PNOC, PODN, POLH, POLR2C, POPDC2, POU2AF1, POU2F2, POU3F1, POU6F1, PPARGC1B, PPIL6, PPM1M, PPP1R12B, PPP1R14A, PRCD, PRELP, PRICKLE2, PRICKLE4, PRIMA1, PRKCB, PRKCH, PRKCQ, PRKCSH, PRKD3, PRKX, PROK1, PROM2, PROS1, PRPH2, PRSS36, PSTPIP1, PSTPIP2, PTCHD3, PTCRA, PTDSS2, PTGDR, PTGDS, PTGIR, PTGIS, PTH1R, PTN, PTPN20, PTPN22, PTPN5, PTPN7, PTPRC, PTPRCAP, PTPRM, PTX3, PUS10, PVR, PVRIG, PYGM, PYHIN1, QPRT, RAB8B, RAB9A, RAC2, RAD9B, RAF1, RAMP2, RAPGEF1, RAPGEF3, RARRES2, RASAL3, RASGRP2, RASGRP3, RASGRP4, RASL11B, RASSF9, RBM25, RBMS1, RBMS3, RBMXL1, RBPMS, RCSD1, RCVRN, REM1, RENBP, REPS2, RERG, REV1, RFTN1, RFX5, RGL4, RGMA, RGS1, RGS13, RGS18, RGS2, RGS3, RHAG, RHOB, RHOV, RIMKLB, RIN3, RIPOR2, RNASE6, RNF112, RNF130, RNF133, RNF144B, RNF152, RNF19A, ROBO3, RSPO1, RSPO3, RUFY4, RUNX3, S100A1, S1PR1, S1PR3, S1PR4, SAA1, SAA2, SAAL1, SAMD11, SAMD4A, SASH3, SAT1, SCARA3, SCARA5, SCARF1, SCN11A, SCN2B, SCN4A, SCN4B, SCRG1, SCTR, SCUBE2, SDCBP, SEC16B, SELENBP1, SELL, SELP, SELPLG, SEMA3G, SEMA4A, SEMA4D, SEMA5B, SEMA6A, SEMA6B, SEPTIN1, SEPTIN4, SEPTIN6, SERPINA3, SERPINB7, SERPINB8, SERPINF1, SERPING1, SEZ6L2, SFRP5, SFTPA2, SGK1, SH2D1A, SH2D2A, SH2D3C, SH3BP4, SH3BP5, SHC1, SHE, SHISA3, SHISAL1, SHISAL2A, SHMT1, SHOC1, SIGLEC8, SIRPG, SIT1, SLA, SLAMF1, SLAMF6, SLAMF7, SLC12A3, SLC12A4, SLC13A2, SLC15A3, SLC16A2, SLC19A3, SLC1A3, SLC1A7, SLC23A1, SLC25A16, SLC26A4, SLC26A9, SLC2A4, SLC34A2, SLC46A3, SLC47A1, SLC49A3, SLC5A9, SLC66A3, SLC6A12, SLC9A9, SLCO2A1, SLFN12, SLIT3, SMO, SMOC2, SNAI3, SNAPIN, SNRPN, SNX1, SNX20, SOCS3, SOD3, SORCS2, SOX10, SOX17, SOX8, SP100, SP110, SP140, SP140L, SPARCL1, SPART, SPDYE1, SPI1, SPIB, SPINK13, SPN, SPON1, SPRR1A, SPRY1, SPSB4, SRL, SRPX, SSPN, SSR1, ST3GAL5, ST3GAL6, ST6GAL1, STAB1, STARD5, STARD8, STAT5A, STEAP4, STK17B, STMN1, STOM, STON1, STRADA, STS, STUM, STX11, STX6, SULT1A1, SULT1A2, SULT1C2, SUSD2, SUSD3, SVEP1, SWAP70, SYK, SYNPO2, SYT2, TAC3, TAGAP, TAMALIN, TANC1, TARP, TASL, TBC1D1, TBC1D10C, TBC1D24, TBCCD1, TBX2, TBX21, TCF21, TCF7L1, TCIM, TCIRG1, TCL1A, TDO2, TDRD10, TEC, TEK, TF, THBD, THEMIS, THNSL2, THPO, THY1, TIE1, TIGIT, TIMD4, TIPE2, TLR1, TLR10, TLR2, TLR9, TLX2, TM6SF2, TMC8, TMEM119, TMEM150B, TMEM150C, TMEM156, TMEM171, TMEM200C, TMEM204, TMEM220, TMEM266, TMEM45A, TMEM63A, TMEM71, TMIGD2, TMPRSS13, TMT1A, TNFAIP2, TNFAIP8, TNFRSF13B, TNFRSF13C, TNFRSF17, TNFRSF18, TNFRSF1B, TNFSF12, TNFSF13, TNFSF14, TNFSF8, TNNT2, TNNT3, TNS1, TNS2, TNXB, TPO, TPRG1, TPSAB1, TRAF1, TRAF3IP3, TRAF5, TRAT1, TREH, TRIB3, TRIM22, TRIM38, TRIM6, TRIM63, TRIP6, TRPM5, TRPV4, TSHZ3, TSKS, TSPAN11, TSPAN18, TSPAN19, TSPAN32, TTC14, TTC16, TTC23, TTC24, TUBA4A, TWIST2, TXLNB, TYROBP, UBA7, UBASH3A, UBD, UIMC1, USP15, VAV1, VCAM1, VIPR2, VIT, VNN1, VNN2, VPREB3, VSIG1, VTCN1, WAS, WDR54, WDR72, WFIKKN2, WIPF1, WNT1, WNT10B, WNT16, WSCD2, XCL2, XDH, YTHDC2, ZAP70, ZBP1, ZBTB25, ZBTB32, ZC3H12A, ZCCHC2, ZCCHC24, ZDHHC7, ZFP36, ZFP36L2, ZNF101, ZNF154, ZNF189, ZNF208, ZNF256, ZNF343, ZNF354B, ZNF415, ZNF418, ZNF438, ZNF586, ZNF626, ZNF683, ZSWIM6

Column: NIHMS1656217-supplement-1656217_Supp_Tab1.xlsx-PCPG-Pheochromocytoma_and_Paraganglioma_PCPG_TCGA_tumor_samples
Caption: overexpress genes important for cellular proliferation, mitotic spindle formation, and DNA repair (Fig. 1e, **Supplementary Table 1**)
Genes (13): ANKRD55, COBL, CUBN, FBLN1, FST, KHSRP, MYEF2, NR1H3, NUP42, PBX2, RAP2C, SLC25A36, UST
